Paper: PMC11405343
Source: Rummagene, which extracts columns of genes from supplementary tables. Genes are given as human symbols even where the study used another organism, and not in the table's order.

Column: Table1.docx-0-Protein
Genes (6): SCO1 SOD1 COX17 ATP7A ATOX1 CCS

Column: Table1.docx-1-Gene_ID
Genes (71): CPSF4 COMMD7 SH3GLB1 BLOC1S2 ABR KMT2A EXOC1 MPV17 TBC1D10B TBCEL MYL6B ATP6V1G2 TELO2 SURF6 ATP6V0D2 DCD RNF13 HACD2 FIBP PARG DPCD RAB23 ARFIP1 PSMG1 FSAF1 BRAP FAM114A2 BPI USP4 RABGGTA TBCC TMX4 CRMP1 QRSL1 WDR59 IDH3G TXN2 NRF1 PRRC1 CHMP7 POLR2I TIMM10 SAP30 FGF2 MEMO1 COX6A1 CNNM3 PANX1 SPOUT1 MTARC1 TTC9C MGST3 CYFIP2 CNST L1CAM TUBB8 CSRP2 PEX1 ARHGEF2 IGBP1 PLCB3 HNRNPK SF1 MAP2K7 SCYL3 SAMD4B DNAJC17 NME6 DCTN1 MTCH1 UBE2R2
